Paper: PMC3942498
Gene lists read by software from the paper's tables and supplementary files (Rummagene). Names were converted to human gene symbols, whatever the organism studied; row order is not kept.

Column: v1.xml-Table_1-Gene
Genes (18): NHEJ1 PDE6A CNGB3 PRCD ADAM9 COL9A3 RPGRIP1 RD3 BEST1 CCDC66 RHO COL9A2 STK38L NPHP4 RPGR SLC4A3 PDE6B RPE65
